Paper: PMC5460027 (part 4 of 6)
Gene lists read by software from the paper's tables and supplementary files (Rummagene). Names were converted to human gene symbols, whatever the organism studied; row order is not kept.

Column: ncomms15580-s4.xlsx-Sheet5-Unnamed_1
Caption: Supplementary Data 3Summary of MiSL pipeline parameters for all MiSL relationships
Genes (1899): POLQ, ABAT, EIF4G1, RTF1, FKBP7, PGRMC2, FBXO21, CDC42SE2, PLPP5, ATMIN, ZNF480, CXXC1, GLCCI1, ABR, CARNMT1, SRPRA, PIGH, RAB6B, ENTR1, MAP7, CLTA, CDH24, CDAN1, TIGD1, USP3, PGGT1B, IFT46, ATP11B, HMBS, UPK2, KCNK7, JAG1, SGK1, KDM6B, EVL, SSNA1, SREBF2, VCP, ERP44, COG7, RASAL1, NAA25, ZNF552, QRICH2, SLC38A7, VPS26A, DESI1, NAPG, CFAP44, RDH13, ATXN10, GAPVD1, RRAGA, RPL35, CDK7, SERINC5, TRIM32, SLC5A10, RPL36, USP20, PCNX3, TMUB1, MOAP1, PHF11, TMEM120B, RNF6, RPS15, BAHD1, CHAF1A, TAF1D, OSBP, GPATCH1, REPS1, TBL1X, SLC39A9, DCTPP1, YJU2, WDR59, TXN2, CHD2, ADGRL1, ATP6V0A2, ACAD8, SSBP2, CKB, ZNF511, SIRT6, EP400, MINK1, ABCD4, GOLGA2, FAM117B, ZSCAN29, SNX1, CAMKK2, LAP3, CPNE2, RMND5B, TMEM229B, LTBP4, CCDC126, CLEC10A, RAB5B, ZFYVE21, RPL37A, CEP97, NUDT16, GLIS1, ATP2C1, ULK3, WDR81, TWSG1, MPPE1, BNIP3L, AEN, RPL29, LRRC58, TFIP11, SS18, ANKS6, ABLIM1, EIF4ENIF1, ZCCHC17, PLCXD2, ZFP36L1, CHMP1B, ZDHHC7, TMEM203, MAP2K5, GSK3A, IRF1, MAP2K7, KCNC3, IARS1, PEX26, SERPINB8, LTBP1, TOMM5, ZNF397, PDSS2, KCTD13, C2CD2L, NANS, GBF1, DDT, B4GALT4, ARCN1, PLEKHM2, SPHK2, TBCEL, PLPP2, GET4, TTLL11, APPL2, MBTPS1, RNH1, SERAC1, NT5DC1, UBR7, DIMT1, ADAMTS15, SET, VIT, TJP1, IRAK1, ZNF772, FBXO45, RGMA, AARS1, CCSER2, FBXO34, GNAQ, CPEB4, SENP6, TP53AIP1, LUC7L3, NDUFV3, FAM193B, SIAH2, NBEAL2, TAB3, EI24, RPP14, TDRD3, GLYCTK, DCAF10, UPK1B, SOCS4, DHX34, EXOSC9, PNPLA3, CCDC74B, SYT1, PRPF8, BACE1, PEX3, STX17, ERG28, TUBD1, PHF10, GPCPD1, TJP2, NFKB1, CCNQ, TPPP3, SH3GL1, DCAF1, ZZEF1, TSC1, ZNF652, OLFM2, NUP50, DHX29, PLIN5, CORO2A, QSOX2, ENTPD2, PARVB, NLRX1, BID, IKBKB, SLC28A3, RABL3, TMEM45A, PLEKHM3, CEACAM21, VDAC2, SCAMP1, FOXP1, ATP6V1E1, LRRFIP2, SCAMP4, PRPSAP2, CD38, SAFB, SMARCA5, BLM, KDM6A, ZNF57, SORL1, TRMT5, CTDSPL, MAPK1IP1L, UBE2D3, CCDC57, ZBTB43, ERH, PHIP, GNL3, ZNF263, ALDH5A1, REXO2, UHRF1, GIGYF2, OR2A7, NABP1, MPDZ, WDR20, ATXN7, HYOU1, PLA2G6, MTO1, RTN4R, CYB5D1, PRSS22, SIRAL1, ARFGAP3, GAL, SOX4, BCL9L, TNIK, IGF2BP2, SLC35E4, PLCH1, HMCES, CD274, AHSA1, EXOC5, TP53, TIMP2, ZNF800, ZNF555, SULT1A1, MARVELD2, FBXO30, C3orf62, ODF2, EXD3, ERMP1, HDLBP, UBE4A, ACAP2, MED12L, TRIOBP, FNBP1, LONRF1, CLPP, DZIP3, YTHDC2, MYO1B, ZNF586, EPHB3, GPR158, PTPN23, EIF2AK4, ZDHHC2, NAGA, TRIM33, SERPINB13, MTERF4, RALB, MCM8, NDUFA8, GRHPR, MN1, PHKG2, CLTB, PRELID1, ATP6V1A, RIPOR1, ZSCAN32, ERICH1, ZNF785, MSI1, AASDHPPT, NDUFA11, MRC1, RDH11, MED29, SFT2D3, YY1, ZNF678, KCTD9, ZDHHC1, ZSCAN12, RRP9, SNAPC1, AGAP3, GOLGA5, SIDT2, ZBTB7C, ZNF20, EFEMP2, FNDC8, BTAF1, ZMAT3, WTAP, RAD50, ANKRD54, LATS1, ZNF148, SCNN1A, ZFP91, SCO1, SGPL1, RTN4IP1, DDX10, ZMYND19, STAG1, REEP5, GJB5, HOXD9, INPP5E, DHX38, KLHL36, UBE2O, CEP70, SERPINB11, MAVS, SHLD2, ABI1, ABL1, STK11, RBM25, SMAP1, ATG2A, GPAM, FBXO31, NPR2, GFM1, COX10, HDHD5, WIZ, ARHGAP19, AKAP10, TCF3, GPR180, GRPEL2, PEMT, ATP6V1D, PIK3CB, MLYCD, GPR107, IPO7, EFS, BCL2L13, ELAC2, TBC1D8B, CCDC107, DCPS, TMEM218, RAET1L, SLC10A7, DNAJC25, NOXA1, TRAPPC4, SEH1L, PCYT1A, TIRAP, BEND3, LTF, FANCI, NOL12, AK7, ZC3H12C, TAB1, CADM4, RAB9A, NOL6, FAM168B, ATPAF2, NUP42, ATP1A1, GNAI2, BCAT2, ANKRD22, KHSRP, TNRC6C, PPP2R1B, TOM1L2, KYAT3, MCM2, ZBTB7A, CACHD1, ADD2, ARRDC1, TDRD7, PPFIA3, MORN3, ZC3H7B, TRIM13, RAB6A, WDR25, SRM, NEDD8, NDUFAF4, PKN3, SACK1F, ELP6, SOCS7, TBKBP1, EAF1, PHYKPL, AP4E1, XRN1, OSCP1, SELENOP, AKR1C2, KPNA3, ADCY5, PES1, DDX55, NEK9, HDHD3, RCOR1, TADA2A, COL11A1, ALKBH5, FBRSL1, ZFYVE27, DR1, ZNF765, UBR1, CDK19, RASA2, UBASH3B, HNF1A, PRKCI, NUP214, ACVR2A, SLC15A2, FBXW8, SP1, SLK, PDCD7, GLG1, TSSC4, MKNK2, EXOSC2, NAA15, TPRA1, SCFD1, MYO6, PAFAH1B2, ADAM23, KIF24, SNU13, REEP4, TBC1D22A, CHD3, MCPH1, PPP2CA, ZUP1, PITPNA, PARL, PLIN3, PACSIN2, ULBP2, ATP6V0C, ELF2, DDX51, DYNLRB2, PRAME, USP28, FOXA1, EMC6, DPP8, TCF20, EXD2, UNC45A, GSTP1, CNDP2, NRP2, ZSCAN16, SMPD3, TOM1L1, EGLN3, PHLDB2, DIS3L2, DCTD, LRRC20, NCK1, MDN1, RSPH3, DCLRE1B, TMEM115, GHITM, SIKE1, ZNF700, GALNT4, PPP2R3A, MISO1, DBP, DPH7, ADORA2B, SDHD, TMEM184B, TSPAN3, SMG6, OPA3, ZPR1, TUBB4B, ADRA2C, IL34, GNB5, IPMK, GALNS, TESK1, MRPL3, AP3B2, SIVA1, DDX24, PHRF1, BSG, MTMR1, ASPG, EIF3L, HINT3, CSNK1A1, PPP3CC, RSBN1, PLS1, ZNF391, ATG12, RASSF9, PPP4R1, RGS3, PRPSAP1, FBXW2, INTS10, RBAK, ST13, CCDC34, DGKE, CUL4A, ZNF621, TBC1D9B, SFI1, TMEM44, DBR1, FKTN, CEP192, TEX264, COQ9, FOXO3, PIF1, PLEKHH1, TCEANC, PTGR3, PGM2, PLSCR3, ANKRD26, CSNK2A1, MAP2K4, PCCB, RNF135, HOXD10, ZDHHC3, TRIAP1, YAP1, SETD3, TFAP2E, EIF5A, ATOX1, FBXL4, ANKRA2, LIG3, NCOR1, HOXB3, TKT, PPL, BCL2L10, RABGAP1, PMPCA, WDR90, ACTN1, ZNF407, ZNF48, TIMM8B, BRF1, TTL, PRRG4, CCNL1, MTMR4, LAYN, AFG2B, JAG2, ILDR1, MAPK1, PANK2, POMT2, CMIP, RPLP0, BICDL2, MOCS2, WDR36, SYMPK, SLC29A2, NUP98, TMTC2, AHI1, NSD1, UQCRC2, NPAT, UBA5, PABIR1, INCENP, DERL2, BUB1B, L2HGDH, LSS, CBR3, ZMAT5, MBTD1, MTERF2, FOXJ1, CLTCL1, RNF185, ALKBH1, RPRD1A, BRPF1, PHAX, TM4SF1, IRGQ, DHRS11, DENND4A, RWDD1, MIPOL1, DAPP1, MANEAL, ZC3H8, TTLL3, IL17RA, MIER2, B9D1, PRPF31, ATG2B, COX4I1, TNKS, BCCIP, AGO1, PRR14, VDAC1, CHMP7, EVI5, PPP4R4, NEBL, KLHL18, SNX30, ZW10, PNN, TET2, TPD52L1, UMPS, FICD, USP19, TOR1A, TSPYL5, TRPV4, SHROOM2, DHRS7B, ICA1, MRPS2, ZNF302, PSMA3, PLEKHA1, ATR, NFATC3, PLD2, PCSK7, RNFT2, ULBP3, ACAA1, DUSP14, CCNDBP1, TUBGCP2, UBXN8, C9orf78, MVD, SETD5, FAM120AOS, DDX18, MAP6D1, CARMIL1, GK5, PTGR2, UBQLN1, VTI1A, HNRNPC, FAM110A, DIS3L, GDA, SMCHD1, TOLLIP, ZBTB11, POLDIP3, NAALADL2, CPPED1, FUT2, THSD4, PUS3, EXOC6, TSPAN15, ASB6, HAUS5, RHOA, CRYAB, TADA3, NT5DC3, PPP2CB, PRPF4, BPHL, LRBA, SDCBP2, GJB7, FDXACB1, DCTN5, ARMC7, CEBPG, TNPO2, ZNF813, ACTR3, EML5, ZNF510, TTC8, FBXO7, ZNF782, NDUFAF3, ESRP1, BRD3, ANGEL1, GAB1, IK, DNAJB1, TRAF3IP2, LRP10, OLFML2A, SCGB2A1, ZNF367, TAF9, JMY, MRPL18, NSUN6, RAB24, CTF1, UQCR10, IGSF11, ZNF197, TICAM1, H1-10, PTEN, SOCS6, DYNLT3, MTAP, PIAS1, PPM1A, ZNF79, TMX1, RINL, PLEK2, GOT2, NDUFS7, PSMF1, METTL4, CHMP5, THOP1, GGT5, PIGN, MRPL49, RIOK2, PHF8, PTAR1, DNM2, NACC1, MRRF, EPN2, LRRC8D, TTC28, ADH1C, HARS1, NPIPB3, HOOK2, TTLL12, MXI1, MANF, KIF13B, MPST, GCNT2, CBR4, MTA1, WDR33, XRCC6, CABLES1, EGLN2, ZFYVE26, SMNDC1, SLC44A2, ACO2, ZFYVE16, SH3GLB1, ZMAT2, WHAMM, ERO1A, WDR37, COQ3, PRP4K, ZBTB5, MMP1, CEP76, PFDN1, GSR, NUS1, ACAD11, DHX32, MICAL3, EID1, NKAP, PDCD4, TMEM97, BRI3BP, LRATD1, IQCB1, RALBP1, ACIN1, BEND6, MID1IP1, RALGDS, PGM3, MFRP, THOC3, EML1, MAPKAP1, MAN2A2, RALGPS1, RRP8, CCNP, RAB36, ELP4, DNAJB14, TGIF1, NSMF, FBXL5, MRPL54, DCAKD, PRMT1, ZNF101, MAP7D3, TRIM22, LARP4B, ECHS1, ST3GAL4, ARHGAP4, TUBE1, PRC1, PDHB, ABO, GNPNAT1, IFI27, NF2, SEC16A, IFT140, DLST, CD101, MED16, MRPL50, MPZL3, PANX1, MAPKAPK3, TMEM25, TNFRSF10B, TMPO, GALC, SECISBP2, FEZ1, OXSR1, CRTC3, DRG1, EXOSC6, C1QBP, TULP4, PLEKHG3, CEP63, UPF2, HK1, USP53, SMARCA4, CUL5, TLE4, OSGIN1, DEGS2, USF2, HSCB, ARL2BP, PTS, SDR42E1, MYPOP, CYP20A1, ABCF2, TEX10, SAFB2, GATAD2A, TPST2, FYRD1, DCAF5, ZNRF3, PHF3, MAP4, ZBTB1, GOLGB1, BTBD2, RDH12, ZNF611, DDX31, SURF6, HARS2, LZTFL1, EARS2, PRKCH, GCSH, USP36, EEF2, AFDN, LPP, LRSAM1, RPLP1, SMARCB1, DTWD2, UNC119B, CHCHD6, SMC2, MMP7, POLR2D, TRIM35, GABARAP, STXBP6, VANGL1, GALT, RHOG, TNKS2, UBE2D2, MAP3K13, MCRIP2, ZBTB25, GRAMD1C, FAM117A, SWAP70, STK35, ZNF600, CCDC134, LARS2, RMC1, PRR5, TCHP, C4orf36, WDFY3, SC5D, DCBLD1, CPT1C, SLC16A1, XPNPEP3, SERP1, MTHFD1L, ANKFY1, TECR, UQCR11, EMP2, SYNJ2BP, PALB2, AP1G1, BIRC2, GEM, CENPP, RARS2, TMC4, TLR4, NPPC, TACC2, PLOD1, ADAT2, NAA30, MSL1, RPS23, NDST2, EIF3M, HDDC2, C9orf72, PLEKHG1, FBXL15, RBM18, TUSC2, NOC4L, BIK, DPP7, RHOF, DVL3, VSIG10, APEH, OCLN, PRSS16, TTC9, RAB15, APRT, LRRC8E, MTMR2, DEAF1, AP3B1, ARFGEF1, RNF214, PPIC, CRAT, WRNIP1, RPL26, NRIP1, GPR108, GALNT12, SHPK, APPL1, GIT1, RNF123, CARMIL3, ATP6V0D1, GCHFR, PTPRK, MBD4, SNRPD1, SLC22A4, ADSL, ARL5B, TMEM168, ATXN7L3B, MORC2, BUD13, PRMT9, TTC12, SIPA1L2, ARHGAP8, NT5C3B, AGTRAP, USP10, MLH3, ZBTB18, KDM2B, SNX9, SCARF2, NEK5, CDS2, GPSM2, BBLN, ACP2, PIGY, ULBP1, CNOT7, NFYB, PASK, ABCA7, CSDE1, MMP10, VAPA, RNF167, ZBTB24, DMXL1, TYROBP, DALRD3, MLLT1, NLK, PPA2, PTRH1, NMNAT3, HERC1, TMEM87A, ZYG11A, WRAP53, ARHGAP42, CDV3, VDAC3, DIAPH2, CLSTN1, ANO8, CEACAM6, DIXDC1, AGPAT5, TXNDC16, VPS18, MMP11, SLC35F2, ZNF771, ACSM3, ZNF766, TMPRSS4, AADAT, NDOR1, PSMC6, TSLIG2, SNX4, RPL26L1, ASCC2, IFI27L2, TBP, ARIH2, SERF1A, STAP2, MRPL41, TCP11L2, UAP1L1, BAMBI, TSPAN14, ANAPC5, KAT2A, OAF, SLC9A9, MMAB, PITPNB, NAA50, EIF2S1, STYX, CHORDC1, VPS8, CCDC74A, SIN3A, PSMG4, PPP1R14D, CFAP251, TWF2, ATG4D, CMTR2, TRIM14, SLC25A51, FAM24B, PPP1CC, TMF1, TPRN, MANBA, NUDT18, POLR3H, ASH2L, KLHL11, RNGTT, RNF168, EHF, HHLA2, MAPK7, TSTD2, HSD11B1L, DENND2B, SENP5, CC2D1A, CRYGS, RRP7A, RNMT, SFPQ, ADGRV1, DPAGT1, USP33, ARLN, WDR41, CDC42BPB, METAP1, MIEF1, SNAPC4, GZMA, PSMC1, ATG10, NTHL1, SGPP1, CCDC88C, LGALS8, TTC39C, XPA, GRAP, ACACA, POLA2, ATP11C, BMP2K, SERHL2, GMDS, CARS1, ERBB3, ZNF609, MSI2, ANKHD1, MBD1, ANKRD6, PPP6C, EPHB1, MMAA, RNF215, SLC16A5, PARD3, CAMK1D, SUZ12, PSMD6, STRBP, GTF3C5, RBBP6, GRK3, JOSD2, LYRM1, AP5M1, ZBED3, ZNF793, EXOSC7, KPNA1, FBRS, ANKRD50, EEIG1, POLR2L, BAG4, PEBP1, MAP3K9, RPF2, WDR5B, NFX1, FAM120A, SMU1, FOXE1, PERP, GRAMD4, PDE12, NF1, NDUFB1, DENND1A, IDI1, VPS39, GLRX5, TMEM181, FBXO9, BCL6, MAP4K4, TWF1, NOTCH3, DENND5A, POLR3E, PHF12, SMCR8, PIAS4, VEGFC, DMPK, POLR1E, SNAPC5, RNF146, ZNF791, ZG16B, MAFK, CA5B, DYNC2I2, NAA35, MCM3AP, TTC14, XRCC3, EFCAB6, PICALM, CNOT1, NPTXR, EGFL7, DRG2, TRUB2, APLP2, TNFRSF10A, FANCC, CABIN1, EOGT, LRFN1, STK33, NSD3, CDC14B, PRELID3A, FAM162A, FEM1C, PPP2R5C, PHF2, STK24, TRUB1, MOCOS, NDUFB4, CSNK2A2, KLC1, MYH9, FETUB, BCL11B, SPINK7, DAPK2, PPIP5K1, PSEN1, FA2H, ECE2, RHBDD3, RAP2A, CTNS, R3HCC1, ERMARD, GTPBP8, PCM1, KLHL9, FCF1, ENDOG, ATP2B1, ETFDH, TRAPPC13, CDC50B, USP38, CAMSAP1, VPS37A, SPIN1, TIAL1, FLII, OVCA2, TFB1M, GAS2L1, TBC1D10A, ZDHHC23, ME2, PEPD, FRK, MON1B, DDX21, MIGA2, HMGN4, SNW1, PIK3R4, DTD1, TXN, RPL14, POU2F3, MARVELD3, DDHD1, KLF16, RMDN3, SEC23B, EIF4EBP2, RHOT1, HS2ST1, BBS7, USP54, SPINT1, ZNF202, FOXRED2, UBE3D, DCAF12, DLAT, ACAT2, BICD2, TLR9, ATE1, ARL16, TGM1, DNAL4, CREBZF, ASTE1, MMP15, APOL1, SF3B5, ITGB8, PDCD6IP, CTR9, VPS13A, FUBP3, OFD1, CERT1, RFX7, PAX9, MTRF1L, SMARCD2, ZNF18, XXYLT1, SYNJ2, AMN, CHADL, INVS, HPS6, UBXN7, LPIN3, RAB14, USP8, RAD23B, SLCO3A1, RNF217, DUS2, SNRPD3, LEO1, USP6NL, OPA1, AP3S1, POLR2F, TMOD3, NPM1, TPBG, SEC14L1, APOO, TSPYL1, SERPINB12, ZNF695, ANO10, USP22, PPARA, WAPL, BAG5, CBX2, SLC7A5, RPL7A, CCDC71, CYB5R3, SEMA4D, PLD6, GDAP2, SBNO1, PSTK, AP4B1, CCDC6, CCDC125, MTMR9, TSEN54, RCOR2, SIGMAR1, DEPDC5, UBP1, ZNF644, NEIL2, RALGAPA1, MON1A, SLC4A11, HMG20B, CCT4, SMPD2, SRRM2, SIRAL2, ZNF550, PDGFB, DNMBP, CCDC85C, PFN1, NTRK2, MAPKAPK5, ADCK1, PTPN2, MIEF2, ESF1, SIK2, MED22, HSD17B4, SNX14, DPM2, OPHN1, TC2N, TOB2, TIMM9, ATXN3, MAPK8IP3, GSTZ1, ENTPD5, NME6, BDKRB1, CLCC1, FAHD2B, SGK3, SIL1, MTREX, GIPC1, ACOT1, NOL8, OSBPL5, CSNK1G3, ZC3H14, PPP1R14C, CNOT3, CTSO, CHD1, PSMB1, PREP, TUT7, COPS4, IMPA2, CDK9, CUL7, BDKRB2, PINX1, TTC1, SLC2A8, PRDX2, SLC31A1, RIGI, MCM9, POLE3, PLAA, TMEM102, TTC19, PHF23, TRAPPC3, CCDC82, ARHGEF5, TFDP2, KCTD14, ACADSB, FBH1, NKTR, DCTN3, RBM5, CXCL17, GPLD1, EDC3, RNF7, DHFR, EIF4A1, TBC1D13, CNKSR3, RABEPK, ERBIN, TOPBP1, ZNF443, MYL12B, MYH14, SETX, NIFK, EHHADH, CCDC124, MAP3K5, GPHN, KEAP1, GOLGA7, PNPLA4, ZNF174, ACP3, TRIM2, GORASP1, PPM1F, CARM1, DLX5, COG4, USP47, THUMPD1, SLTM, ANXA3, LMTK3, TMED8, PM20D2, TOPORS, ARHGAP26, CHST7, PLEKHJ1, INSIG2, SH3GLB2, MAK16, BCOR, SACM1L, HSPA14, ITPK1, AMD1, ARID3B, CNOT10, TOGARAM1, ZNF431, ARL8B, SYK, TUBGCP4, PARVA, TTLL5, ADAT1, ENGASE, FDX1, AP3M1, PRRX2, RNF20, DLG1, MSL2, AFG3L2, NDUFV2, UBOX5, ZNF181, STX7, CAMTA2, ARID2, MAST4, BTBD16, CCNC, PPP2R2D, MECP2, POLRMT, ZNF814, UBL4A, ATP6V0E1, ZNF616, VIPAS39, IDH1, MAPK6, DUSP4, SLC43A2, FBL, NFIX, OTUB2, RNF26, WAC, IGSF10, MRPL17, METTL9, PRH2, GPR68, CHUK, GPX2, WSB1, PICK1, HSD11B2, NUP210, OGA, TRAPPC2, MIB1, ME1, ELF1, RCN2, RYK, ABCB9, MEGF8, VPS26B, CDC50A, FOSL1, OSBPL11, ANKRD12, ERI2, ABITRAM, GCN1, TNK2, WDR11, PSMG2, LSG1, SETD1A, MAP2, CA11, EPC1, HRAS, URM1, NEIL1, AGAP1, GCAT, PTGES2, LANCL1, MAFF, ABCC5, ENTPD4, TRIM5, SGSM3, KNTC1, AQR, IP6K1, VPS4B, SLC38A6, ZNF664, CLINT1, CNTROB, DOP1A, ZNF320, SLC35A4, GSTM3, ESCO1, ILK, AKT1, PAN3, WDSUB1, SPAG5, UST, ZNF462, MFSD1, OSTF1, MED27, RALGAPA2, DDTL, SVIL, FUT3, UBAC1, GOLGA8B, EXOSC3, MLEC, LGI4, MANEA, MSH3, ZC3H18, STK40, FDFT1, CHEK2, ABHD15, GLE1, LCOR, CIZ1, SETD1B, ANP32A, NDUFAF2, RAI1, FADS2, HOXB2, SAMM50, PARP8, NDUFA7, ZNF44, FAM120B, CNOT6, GFOD2, PRODH, HSPA4, NUPR1, TRMU, ZC2HC1C, POLR2E, MAX, INIP, STAM, THOC5, NUP88, TUSC3, SH2D4A, RPUSD2, TTC39B, VMA22, CDKL1, TMEM242, CEACAM5, MICAL1, ZNF839, UTRN, BTBD6, TMEM184C, RAB18, KCTD17, AP1B1, CDCA5, HMBOX1, PLCD1, KDELR3, MED17, CEP164, IPPK, NELFB, GLTP, MOXD1, CNIH1, HOXB4, ZNF410, KREMEN1, RBPMS, SEC61B, PANK1, ADAM17, CCDC120, MCAT, ATP5MJ, PCNX1, MYNN, NOP10, DYNC1I1, PHLDB1, BICRA, GGA1, KMT5A, CERK, GMPS, DIPK2A, CEP43, MYB, PARP4, ZNF507, IGF2R, RANBP9, PRMT7, MTUS1, BCL7A, SART3, TMT1A, ZXDC, UPRT, SEC22A, ACYP1, FNTA, SUDS3, MTMR10, AP1M2, SLMAP, RPS17, KLRG2, TMEM62, RAB3B, TSPO, DYNC1LI1, UNC119, AP1AR, ZSWIM6, FIG4, PCGF5, SLC49A4, MTPAP, RRP12, HIPK1, NIBAN2, BDH1, MED9, LIPE, STRN4, TBC1D5, KLHL28, PARP16, PRR19, SMC5, ELP1, GPATCH8, SACK1E, CLN8, ACAT1, PPA1, TNFAIP2, SENP7, MARK3, BAP1, FAIM, TMEM9B, KLHL24, EPS15L1, NDEL1, IDE, MFN1, MIDN, DUS3L, HMGCR, REXO1, UGCG, DCUN1D5, CSNK1G2, ROCK1, NRXN3, TMEM135, JOSD1, DNAJA1, MAP2K3, FNTB, IFRD2, RECK, XPO7, COX16, KSR1, TRIM21, ZMAT1, DOLPP1, ARMC8, TRIM16, SPIRE1, MUC4, STT3A, LNX2, MTFMT, KCTD1, ANP32B, NUP188, HECA, WNT7B, SLC17A5

Column: ncomms15580-s4.xlsx-Sheet6-Unnamed_1
Caption: Supplementary Data 3Summary of MiSL pipeline parameters for all MiSL relationships
Genes (280): MPDU1, CSNK1E, LRRC37B, SPATS2L, TRMU, EIF4E2, DEAF1, DUS2, MRPS31, DNAJC17, RNASEK, ZMYM5, INO80C, ADM, RNF185, MTMR10, KDM4B, PES1, AOX1, DYNC1I2, ATPAF2, KGD4, RPS15, SLC22A4, TEF, UBTF, TNK1, PPP1R7, DTWD1, ADAT3, UBXN6, RAD17, TDRD3, ACTR1A, FA2H, PSMB10, GBF1, P2RX5, CNTROB, PRR22, LNX2, SRR, MSRB2, ZFYVE19, SMARCB1, SULT4A1, COG8, PLIN5, SUFU, UBE2J1, HIBCH, KCTD18, RAB36, UTP6, NAGPA, TTC38, PCBD1, PLCL1, MICAL3, CRYL1, TERF2IP, TRIM13, USPL1, HPS6, IFT88, RPL17, ACAT1, ATF4, OSGEPL1, RNF126, SLC5A1, NUP50, SESTD1, TAF9, RAB24, TRAPPC2L, MED11, SYCE1L, RPS19BP1, TPBG, CLPP, UFSP2, NUDT18, NCLN, PLPP2, DHODH, EIF3L, MAP2K2, GSTT1, COG6, THAP11, WDR11, POLR1D, SORBS2, BUD13, APLP2, GPAM, POLRMT, INTS10, GTF3A, TAB1, GJD3, ALKBH7, SCAMP4, PSMB6, CRKL, CCDC150, ZFP1, PARVG, PPA2, CENPN, LDHD, PLIN3, GGT1, EMC8, GAL3ST1, RPL21, NUTF2, COG4, FUT5, NT5C2, ATP5F1D, TMEM208, TMEM170A, MPND, RPL36, UPB1, CCL15, COG3, TAX1BP3, PSKH1, SLC38A7, POLI, ENDOD1, ILK, RAB34, CAPS, ITPRID2, MCAM, SETD6, CSNK1G2, APBA3, NDUFAF2, ZNRF3, FAM89B, NDUFA11, TNIP1, TBC1D22A, MBD3, MYO19, CDK7, NDUFAF4, RAB33B, PMM1, LMAN1, REXO1, STBD1, OVCA2, TPT1, IDE, EFCAB6, TXNL4B, TLE5, ATP5F1A, ZNF70, PGAP2, CCDC112, SLC43A2, MED16, TMEM126B, GLS, SH3GL1, ELP4, EWSR1, LONP1, RPS13, TFIP11, NUDT7, SGTA, DEPDC5, NDUFS7, FECH, COG7, DMTN, SGSM1, SAP18, SLC39A6, RPS23, DHRS7B, CWC22, APH1B, ESRP2, CDH13, SEC11C, MTERF4, HSD11B1L, HKDC1, BSG, GHITM, COX7C, SRRD, TOB2, CHAF1A, VPS36, CBY1, SERGEF, TMEM259, EDC4, MARVELD3, SATB2, PRR5, TST, MUS81, CPEB4, BTF3, ITGA2, C8orf58, RPS28, ZNF397, MPHOSPH8, WBP4, GADD45B, HDLBP, TXNRD2, SIRT6, SGSM3, GPX4, VMAC, ANXA7, NLE1, TRAPPC1, ATP6V0D1, DDX17, RANBP3, SAMM50, MRPL57, XRCC6, ZNF770, TMEM102, SAP30, DESI1, FZR1, DRG1, PPARA, CFDP1, HDHD2, PRPSAP2, TAF7, GGTLC2, CBX7, ZNF195, SF3B1, LRP2, PDF, UFM1, NUDT5, VAC14, FBXO3, ANXA11, GFOD2, ARFGAP3, LEO1, MTRF1, UHRF1, NF2, RPL26, TCF3, NPM1, CNP, TRIP10, PACSIN3, NIPSNAP1, ZNF830, MIEF2, UQCR11, PLPP5, CTNS, N4BP2L2, NECTIN2, POLR2E
